Source: Rummagene, which extracts columns of genes from supplementary tables. Genes are given as human symbols even where the study used another organism, and not in the table's order.

Genes (5): ASPHD2 BACE2 PLPP1 MT1M XBP1
Column: jir-16-1611.nxml--Symbol
Caption: the top 5 DEGs, including MT1M, BACE2, ASPHD2, PLPP1, and XBP1, for further analysis (**Table 2**)  The Top 5 DEGs in Univariate AnalysisMT1MBACE2ASPHD2PLPP1XBP1

Paper: PMC10120594
